Paper: PMC9919943
Gene lists read by software from the paper's tables and supplementary files (Rummagene). Names were converted to human gene symbols, whatever the organism studied; row order is not kept.

Column: polymers-15-00483.nxml--Formulation_Code
Caption: with two factors and three levels was employed to systematically study the nanosuspension formulation (**Table 1**)  32 full factorial design with composition and independent variablesPRX(mg)NS1NS2NS3NS4NS5NS6NS7NS8NS9
Genes (10): BRAF, KRAS, LZTR1, NRAS, PRX, PTPN11, RAF1, RIT1, SOS1, SOS2
